Source: Rummagene, which extracts columns of genes from supplementary tables. Genes are given as human symbols even where the study used another organism, and not in the table's order.

Genes (7): KIT MAP2K7 NRAS BRAF TERT CTLA4 ATRX
Column: 40135_2025_Article_334.nxml-Table_1-Conjunctival_Melanoma_Genetics_and_Targeted_Therapies

Paper: PMC12162382
